Paper: PMC6553717
Gene lists read by software from the paper's tables and supplementary files (Rummagene). Names were converted to human gene symbols, whatever the organism studied; row order is not kept.

Column: pone.0217461.s001.docx-0-Gene
Caption: DE genes were designed using Primer 3 software [29] or taken from published sequences (**S1 Table**)  Details of primers used for quantitative PCR.(DOCX)  Click here for additional data file
Genes (6): DLK1, HSPB1, CRYAB, YWHAZ, B2M, VTI1B
